Paper: PMC7880353 (part 1 of 2)
Source: Rummagene, which extracts columns of genes from supplementary tables. Genes are given as human symbols even where the study used another organism, and not in the table's order.

Column: aging-13-202524-s003.xlsx-GSE36668-DEG-Genesymbol
Caption: in Volcano plots. The details of significant DEGs from each dataset were displayed in **Supplementary Table 2**
Genes (1924): AASDH, AASS, ABCA5, ABCA6, ABCA8, ABCA9, ABCB4, ABCC1, ABCG2, ABHD11, ABHD12, ABHD17C, ABI3BP, ABLIM1, ABRAXAS1, ACADL, ACKR1, ACLY, ACOX2, ACP2, ACSM3, ACSS3, ACTMAP, ACTN1, ACTN4, ACTR3C, ACTRT3, ADA, ADAMTS15, ADAMTS3, ADAP2, ADGRG1, ADH1C, ADORA3, ADPRM, ADRA2A, ADRA2C, ADRB3, ADRM1, AGPAT2, AGRN, AHNAK2, AHR, AIF1L, AIFM1, AKAP12, AKAP19, AKR1C3, AKT1, AKT3, ALAS1, ALDH1A1, ALDH3B2, ALDH6A1, ALG3, ALG8, ALKAL2, ALKBH6, ALOX5, ALS2CL, ALYREF, AMHR2, AMIGO2, ANG, ANGPT1, ANGPTL1, ANGPTL2, ANK2, ANKMY2, ANKRD12, ANKRD35, ANKRD36B, ANKRD46, ANKS1B, ANLN, ANO4, ANO9, ANTXR2, ANXA2, AOC1, AOX1, AP1M2, APMAP, APOBEC3B, APOC1, APOD, AQP11, AQP5, AR, ARB2A, ARF3, ARF5, ARHGAP10, ARHGAP21, ARHGAP25, ARHGAP26, ARHGAP39, ARHGAP4, ARHGAP6, ARHGDIB, ARHGEF19, ARHGEF6, ARID4A, ARL4C, ARMCX1, ARMCX3, ARMCX4, ARPC1B, ARPC5L, ARRB2, ARRDC2, ARRDC3, ARX, ASAP2, ASF1B, ASL, ASPM, ASPSCR1, ASRGL1, ASS1, ASTN1, ASXL3, ATAD3C, ATG4C, ATL1, ATP10D, ATP1A1, ATP5F1B, ATP5F1C, ATP5MC1, ATP6V0B, ATP6V1B1, ATP6V1C2, ATP8A1, ATP8B1, ATRNL1, AUP1, AURKB, AVPI1, B3GALT2, B3GNT2, B3GNT3, B4GALT2, B4GALT5, BACE2, BACH2, BAG2, BAIAP2L1, BAMBI, BAX, BBIP1, BBOX1, BBS2, BBS7, BBX, BCAM, BCAT1, BCL11A, BDH2, BEND3, BEND5, BEX1, BEX2, BEX5, BGN, BICC1, BICDL2, BID, BIK, BLACAT1, BLM, BLOC1S6, BMPER, BNC2, BNIP3L, BORA, BORCS7, BORCS8, BRD9, BRI3BP, BSPRY, BTG2, BTG3, BTNL9, BUB1B, BYSL, BZW2, C11orf96, C12orf56, C12orf57, C12orf75, C19orf33, C1QA, C1QB, C1QC, C1QTNF12, C1QTNF4, C1QTNF7, C1orf116, C1orf21, C1orf210, C1orf226, C2, C20orf204, C3orf70, C5orf34, C6orf132, C6orf136, C7, C8orf82, C8orf88, CA11, CA12, CABLES1, CABLES2, CACNB2, CALD1, CAMK1D, CAMK1G, CAMK2N1, CAMLG, CAMSAP3, CAP1, CAPG, CAPS2, CASP12, CAVIN2, CBLC, CBR3, CBS, CBX7, CCBE1, CCDC137, CCDC167, CCDC178, CCDC181, CCDC50, CCDC6, CCDC68, CCDC69, CCDC9B, CCL20, CCL28, CCN5, CCNA1, CCNA2, CCNB1, CCNB2, CCND2, CCNE1, CCNO, CCR1, CCT5, CD151, CD163, CD22, CD24, CD47, CD74, CD82, CD9, CDC123, CDC20, CDC50B, CDC7, CDCA3, CDCA4, CDCA5, CDCA8, CDH1, CDH11, CDH6, CDK1, CDK16, CDK2AP1, CDK2AP2, CDK5, CDKN1A, CDKN1C, CDKN2A, CDKN2AIP, CDKN3, CDO1, CDR2L, CEBPA, CEBPG, CELF2, CELF6, CELSR3, CENPC, CENPE, CENPF, CENPK, CENPM, CENPU, CENPW, CEP120, CEP126, CEP170B, CEP55, CEP57, CETN3, CFAP126, CFB, CFH, CFL2, CGN, CHAF1B, CHCHD10, CHD1, CHD7, CHGB, CHI3L1, CHMP4C, CHN2, CHPF2, CHST7, CHTF18, CIB1, CIRBP, CITED2, CKS1B, CLCN5, CLDN10, CLDN16, CLDN3, CLDN4, CLDN6, CLDN7, CLDN9, CLEC2B, CLIC1, CLIC2, CLIC5, CLMN, CLMP, CLSTN2, CLUH, CMPK2, CMTM7, CMTM8, CMYA5, CNFN, CNKSR1, CNRIP1, CNTN1, COL13A1, COL16A1, COL23A1, COL4A1, COL4A2, COL4A6, COL9A1, COL9A2, COMP, COMTD1, COPS2, CORO1A, CORO1B, CORO2A, CORO2B, COX5A, COX6B1, COX7A1, COXFA4L3, CP, CPE, CPEB1, CPED1, CPNE1, CPNE2, CPQ, CPS1, CPSF3, CPT1C, CRABP2, CRACR2B, CREBRF, CRIP2, CRY2, CRYL1, CSDC2, CSK, CSRNP3, CSTA, CTCFL, CTH, CTHRC1, CTNNAL1, CTPS1, CTSB, CTSD, CTSK, CTSO, CTSS, CTSV, CUEDC1, CX3CL1, CXADR, CXCL16, CXCL17, CXCR4, CXXC5, CYBA, CYBC1, CYC1, CYP11A1, CYP11B2, CYP39A1, CYP4B1, CYRIA, CYRIB, CYS1, DACT1, DAG1, DAPL1, DARS2, DCBLD1, DCDC2, DCN, DCTPP1, DDIAS, DDIT4, DDR2, DDX11, DDX17, DDX39A, DDX5, DEFB1, DENND2D, DENND4A, DENND5B, DEPDC1, DEPDC1B, DET1, DGAT1, DHCR24, DHFR, DHRS11, DHRS2, DHRS3, DHTKD1, DIP2C, DIRAS3, DKK2, DLG2, DLGAP5, DNA2, DNAJA2, DNAJB11, DNAJB13, DNAJB14, DNAJB4, DNAJB9, DNAJC12, DNAJC18, DNAJC27, DNAJC5, DNER, DNMT1, DNMT3B, DOCK10, DOK5, DORIP1, DPAGT1, DPF3, DPP3, DPY19L2, DPYD, DPYSL2, DRAP1, DSC2, DSG2, DSP, DTL, DTX3L, DUS1L, DUSP23, DUSP26, DYNC2I2, DYNLRB2, DYNLT3, DZIP1, DZIP3, E2F3, E2F5, E2F8, ECEL1, ECHDC2, ECI2, ECM2, ECT2, EDEM2, EDNRA, EFEMP1, EFHD1, EFNA1, EFS, EGFL6, EGFLAM, EGLN3, EHBP1, EHF, EHHADH, EID1, EIF3F, EIF4EBP1, EIF6, ELAVL2, ELF3, ELMO3, ELOVL6, EMILIN1, EML5, ENDOG, ENG, ENO1, ENO2, ENOX1, ENPP1, ENTREP1, EPB41L2, EPB41L3, EPCAM, EPCIP, EPDR1, EPHA2, EPHX1, EPHX2, EPHX3, EPHX4, EPPK1, EPS8, EPS8L1, EPSTI1, ERBB3, ERC2, ERN1, ERO1A, ERO1B, ERRFI1, ESPL1, ESRP1, ESRRA, ETFDH, ETNK2, ETV4, ETV6, EVPL, EXO1, EXOSC4, EXPH5, EYA2, EZH2, F11R, F2RL1, F8, FAAH, FAAH2, FABP5, FADD, FADS3, FAM114A1, FAM13B, FAM13C, FAM161A, FAM161B, FAM162B, FAM169A, FAM181A, FAM228B, FAM241A, FAM3B, FANCI, FAS, FASTKD1, FAT4, FAXDC2, FBLN2, FBN1, FBP1, FBXL13, FBXL19, FBXL5, FBXL7, FBXO8, FBXW9, FCER1G, FCGR2B, FCHO1, FDPS, FDXR, FEN1, FERMT2, FERMT3, FGF13, FGF18, FGF2, FGFR1OP2, FHDC1, FHL2, FIBP, FIGN, FIRRM, FKBP7, FLAD1, FLRT3, FLVCR1, FMNL2, FN1, FNDC4, FOLR1, FOLR3, FOXJ1, FOXL2, FOXM1, FOXO1, FOXP2, FOXP4, FOXQ1, FPGT, FRAT2, FRMD6, FRRS1L, FUT2, FUT8, FXYD1, FXYD3, FXYD5, FXYD6, FYN, FZD2, FZD7, GAB1, GABRG1, GADD45G, GALNT10, GALNT12, GALNT6, GANAB, GAPDH, GAS2, GASK1B, GATA4, GDAP1, GET1, GFOD1, GFPT2, GFUS, GGCT, GGH, GGT6, GHR, GINS1, GIPC1, GJB1, GKAP1, GLDC, GLG1, GLIPR1, GLIPR2, GLIS3, GLT8D2, GNA14, GNA15, GNAI1, GNB5, GNE, GNG11, GNG4, GNL2, GNPDA2, GOLT1A, GPC6, GPI, GPM6A, GPM6B, GPR160, GPR39, GPRASP1, GPSM2, GPT2, GPX1, GRAMD1B, GRAMD2A, GRB7, GREB1, GREB1L, GRHL1, GRHL2, GRN, GSDME, GSPT2, GSS, GSTA1, GSTK1, GSTM3, GSTM4, GSTM5, GSTP1, GTF2IRD1, GTF3A, GTSE1, GTSF1, GULP1, H1-2, H2AC6, H2BC12, H2BC12L, H2BC5, H2BC9, HACE1, HAUS1, HCFC2, HCK, HCLS1, HDGF, HEBP1, HELQ, HEPH, HES6, HIC1, HJURP, HK1, HLA-B, HLA-C, HLA-DMA, HLA-DMB, HLA-DPA1, HLA-DQB1, HLA-DRA, HLA-F, HLF, HMBS, HMGA1, HMGB3, HMGN5, HMMR, HMOX1, HNMT, HNRNPAB, HOMER2, HOOK1, HOOK2, HOXB4, HOXB7, HOXC6, HOXD1, HOXD8, HP, HS3ST1, HS3ST3A1, HS3ST3B1, HS6ST2, HSD11B1, HSD3B7, HSDL2, HSPA4L, HSPB1, HSPB6, HSPG2, HTR1E, HTR3A, HTRA3, HUNK, HYOU1, ICAM3, ID2, IDH2, IDO1, IFI27, IFI44, IFI44L, IFI6, IFITM3, IFRD2, IGBP1, IGDCC4, IGF2BP3, IGFBP1, IGFBP2, IGFBP4, IGFBP5, IGFBP6, IGIP, IGSF11, IGSF9, IKZF5, IL17D, IL4I1, IL6ST, ILDR1, IMPA2, INAVA, ING1, ING2, INHBB, INPPL1, INTU, IPO4, IRAK1, IRAK1BP1, IRF6, IRF7, IRF9, IRS1, IRS2, ISG15, ITGA3, ITGA7, ITGA8, ITGB2, ITGB8, ITM2A, ITPA, JAG2, JAK2, JAKMIP3, JAM2, JAM3, JCAD, JPT1, JUP, KANSL1L, KAT2B, KAT6B, KBTBD11, KCNH2, KCNJ8, KCNMB2, KCNMB3, KCNMB4, KCNQ4, KCNS3, KCNT2, KCTD9, KDF1, KDSR, KIAA1586, KIAA1958, KIF11, KIF14, KIF15, KIF18B, KIF20A, KIF23, KIF2C, KIF4A, KIFC2, KIT, KLF2, KLF5, KLHDC1, KLHDC8A, KLHDC8B, KLHL13, KLHL14, KLHL4, KLK10, KLK5, KLK6, KLK7, KLK8, KNTC1, KPNA2, KPNA5, KREMEN2, KRT14, KRT18, KRT19, KRT23, KRT5, KRT8, KRT80, KRTCAP3, KYNU, L1CAM, L3MBTL3, LAD1, LAG3, LAMA2, LAMA5, LAMC1, LAMP3, LAMTOR2, LAMTOR3, LAP3, LAPTM4B, LAPTM5, LASP1NB, LCN2, LCORL, LCP1, LDAF1, LDHA, LEMD1, LGALS3BP, LGALS9, LGR6, LIMCH1, LINGO1, LIX1L, LLGL2, LMNB1, LMNB2, LOC100129098, LOC728392, LPAR2, LPAR3, LPAR4, LPCAT1, LRATD2, LRCH2, LRFN5, LRG1, LRP11, LRP2BP, LRP8, LRRC1, LRRC17, LRRC2, LRRC49, LRRC55, LRRC8D, LRRC8E, LRRK2, LRRN1, LRRN3, LRRN4CL, LRRTM1, LSM2, LSM4, LSP1, LSR, LUM, LY6E, LY75, LY96, LYN, LYPD1, LYPD6B, LYSMD3, LZTS3, MACC1, MAD1L1, MAD2L1, MAFB, MAGEA11, MAGEE1, MAGEH1, MAGEL2, MAL, MAL2, MAMDC2, MAMLD1, MAN1C1, MAN2B1, MAN2B2, MANF, MAP3K20, MAP3K5, MAP4K1, MAP4K2, MAP7, MAP7D1, MAPK10, MAPK13, MARVELD2, MARVELD3, MASTL, MATCAP2, MATR3, MAVS, MBOAT1, MCAM, MCC, MCF2, MCM10, MCM2, MCM3, MCM4, MCM7, MCRIP2, MCUR1, ME1, MECOM, MEF2C, MEIS1, MELK, MEOX1, MEST, MFAP2, MFAP4, MFAP5, MFN1, MFSD12, MGARP, MGAT4B, MGLL, MGME1, MGST1, MGST2, MIB1, MICALL1, MICB, MICU3, MIEN1, MIF, MIMS2, MISP, MITF, MKI67, MLF2, MLKL, MLLT3, MLPH, MMD, MMEL1, MMP7, MMP9, MMUT, MOB3B, MOCOS, MOCS2, MOGS, MORC4, MOSPD1, MPDZ, MPP7, MPPED2, MPV17L, MPZL2, MREG, MRGPRF, MROH1, MROH6, MRPL12, MRPL13, MRPL14, MRPL15, MRPL3, MSH2, MSLN, MST1R, MTCH2, MTFP1, MTHFD2, MTMR11, MTTP, MTUS1, MTUS2, MTX1, MUC1, MUC16, MUC20, MUC5B, MX1, MX2, MXRA5, MYB, MYBL2, MYCL, MYH9, MYO1F, MYO5C, MYOF, MYRIP, NAA38, NABP2, NAP1L2, NAP1L3, NAP1L5, NAPRT, NAV3, NAXD, NAXE, NBEA, NBL1, NCAPD2, NCAPD3, NCAPG, NCAPG2, NCAPH, NCBP2, NCBP2AS2, NCEH1, NCKAP1L, NDC1, NDC80, NDN, NDNF, NDUFA13, NDUFB9, NDUFS6, NECTIN4, NEDD4, NEFH, NEGR1, NEK1, NEK2, NFE2L3, NFIC, NHSL3, NIBAN2, NID1, NKIRAS1, NLRC5, NLRP7, NME1, NMI, NMU, NOP10, NOP2, NOSTRIN, NOTCH3, NPR1, NPTX2, NQO1, NR1H4, NR2F1, NR2F2, NR2F6, NR3C2, NRAS, NRK, NSA2, NSMCE3, NSUN5, NT5E, NTN4, NUDT1, NUDT11, NUDT19, NUDT2, NUDT5, NUF2, NUP210, NUP85, NUPR1, NUS1, NUSAP1, NXN, NXPH2, OAS1, OAS2, OAS3, OCIAD2, OCLN, OGDHL, OGN, OLFML1, OLFML2B, OLFML3, OMD, OPLAH, ORAI1, ORC6, ORMDL2, OSBPL3, OSR2, OVOL2, OXLD1, OXTR, P2RX7, P3H4, PABIR1, PABPC5, PAEP, PAIP2B, PAK6, PALLD, PALM3, PAPSS2, PAQR4, PAQR8, PARM1, PARP1, PARP12, PARP14, PARP3, PARP9, PAX8, PAXX, PBK, PBX3, PCDH18, PCDH7, PCDH9, PCDHB15, PCDHB16, PCED1B, PCK2, PCLAF, PCNA, PCP4, PCSK2, PCSK5, PCYOX1, PDCD2L, PDE7B, PDE8B, PDGFD, PDGFRA, PDGFRL, PDIA4, PDIA6, PDK4, PDRG1, PDZK1IP1, PDZRN3, PEA15, PEAR1, PECAM1, PEG3, PELI1, PENK, PEX12, PFKP, PFN1, PGAP1, PGAP4, PGAP6, PGGHG, PGM2L1, PGP, PGR, PHACTR3, PHACTR4, PHF10, PHKA1, PHLDA2, PHYH, PI3, PID1, PIK3C2B, PIK3R1, PIK3R3, PIMREG, PIP4P2, PIP5K1A, PITPNM1, PITPNM3, PJA2, PKD2, PKIA, PKM, PKMYT1, PKN1, PKP3, PLA2G1B, PLA2G4A, PLAAT1, PLAT, PLAU, PLBD1, PLBD2, PLCL1, PLCL2, PLCXD3, PLD1, PLD5, PLEC, PLEK, PLEKHF1, PLEKHG1, PLEKHG4B, PLEKHH2, PLK1, PLOD3, PLPP2, PLPP3, PLPP4, PLPP7, PLS1, PLS3, PLSCR4, PLVAP, PLXDC1, PLXNB1, PMM2, PNKD, PNOC, PNPLA8, PNPT1, PNRC1, POC1A, POGLUT3, POLE2, POLI, POLM, POLQ, POLR2H, POLR3GL, PON3, POSTN, POU5F1B, PPA1, PPIC, PPIF, PPL, PPM1G, PPM1K, PPP1CA, PPP1R14A, PPP1R14B, PPP1R16A, PPP1R16B, PPP1R35, PPP4C, PRAME, PRC1, PRCC, PRDM1, PRELID3B, PRELP, PREX1, PRICKLE2, PRIMA1, PRKACB, PRKAG1, PRKAR2B, PRKCD, PRKCI, PRKCQ, PRKX, PRNP, PROM2, PROS1, PROSER1, PROX1, PRR11, PRR15, PRR15L, PRR7, PRRG4, PRRT2, PRRX1, PRRX2, PRSS2, PRSS21, PRSS35, PRSS8, PRTFDC1, PRTG, PRXL2B, PSAT1, PSD3, PSD4, PSENEN, PSMB3, PSMB5, PSMB8, PSMB9, PSMD14, PSMD2, PSMG3, PSRC1, PTAFR, PTGDS, PTGER2, PTGES, PTGS1, PTH2R, PTP4A3, PTPN14, PTPN6, PTPRF, PTPRN2, PTTG1, PUF60, PUS1, PUS7, PWWP3B, PXDN, PYCR1, PYCR3, QPRT, RAB11FIP4, RAB15, RAB17, RAB25, RAB30, RAB3D, RAB8A, RAB8B, RABGAP1L, RACGAP1, RAD51AP1, RAD54B, RAD54L, RAD9A, RADX, RANBP2, RAP2C, RARRES2, RASAL3, RASGEF1A, RASGRF2, RASSF10, RASSF3, RBL2, RBM12, RBM38, RBM43, RBM47, RBMS3, RBP1, RCAN3, RCC1, RCC2, RECK, RECQL4, RFC4, RFX5, RFXANK, RGMB, RGN, RGS19, RGS2, RGS22, RHBDF2, RHOBTB1, RHOBTB3, RHOF, RHOJ, RHPN1, RHPN2, RIOK2, RIPK2, RIPK4, RMI2, RNASE4, RNASEH2A, RNASEL, RNF11, RNF128, RNF180, RNF183, RNF213, RNF43, ROBO1, ROR1, RPL36AL, RPL39L, RPN1, RPN2, RPP38, RPP40, RPRM, RPS27, RPS27L, RPS6KA1, RRM2, RSAD2, RSL24D1, RTKN, RTN2, RTN3, RTP4, RUFY3, RUNDC3B, RUNX1T1, RUNX3, RUSC1, RUVBL1, RWDD4, RYR1, RYR2, S100A1, S100A11, S100A14, S100A16, S100A2, S100A4, S100A9, SAC3D1, SACK1D, SACK1H, SALL1, SALL4, SAMD12, SAPCD2, SARAF, SARS2, SASH3, SAT2, SBF2, SBK1, SCARA3, SCD5, SCGB2A1, SCML1, SCML2, SCN7A, SCNN1A, SCRIB, SDC2, SDF2L1, SEC24B, SEC61A1, SECISBP2, SELENOI, SELENOM, SELENOP, SEMA3C, SEMA3F, SEMA4B, SEMA6A, SENP6, SERHL2, SERPINA1, SERPINH1, SERPINI1, SESN1, SESN2, SETBP1, SFMBT1, SFN, SFRP4, SFXN1, SGCD, SGCE, SGK1, SGPL1, SGPP2, SH2D3A, SH3BGRL3, SH3BP5, SH3BP5L, SH3GL2, SHMT2, SHPRH, SIGLEC1, SIGLEC11, SIGLEC16, SIMC1, SIPA1, SIRT1, SKAP1, SKIC2, SLAMF8, SLC12A7, SLC12A8, SLC16A14, SLC16A2, SLC16A4, SLC16A9, SLC19A2, SLC24A3, SLC25A17, SLC25A39, SLC25A5, SLC27A3, SLC27A6, SLC28A3, SLC2A1, SLC2A6, SLC33A2, SLC34A2, SLC35B1, SLC35F2, SLC38A1, SLC39A11, SLC39A4, SLC39A7, SLC43A1, SLC44A2, SLC44A4, SLC45A4, SLC4A11, SLC4A3, SLC50A1, SLC52A2, SLC5A1, SLC5A6, SLC67A1, SLC6A16, SLC6A8, SLC7A7, SLC9B2, SLCO2A1, SLCO3A1, SLF2, SLFN13, SLK, SLPI, SMAD5, SMAD9, SMARCA2, SMARCD2, SMARCE1, SMC3, SMC4, SMC5, SMDT1, SMG5, SMIM22, SMIM3, SMKR1, SMOC2, SMPDL3B, SNAI2, SNAP91, SNCA, SNCAIP, SNX10, SNX21, SOCS5, SORD, SORL1, SORT1, SOWAHC, SOX17, SOX9, SPAG5, SPAG9, SPARCL1, SPATA17, SPATA18, SPATA7, SPHKAP, SPIN1, SPINT1, SPINT2, SPMIP4, SPNS1, SPOCK3, SPON1, SPP1, SQLE, SQOR, SRD5A3, SRGAP2C, SSBP2, SSPN, ST13, ST14, ST6GAL1, ST6GALNAC1, ST6GALNAC2, STAR, STARD7, STARD9, STAT1, STC2, STEAP1, STIL, STIM2, STK32C, STK33, STK36, STON2, STT3B, STXBP5L, STYXL1, SULF2, SULT1C2, SUSD2, SYK, SYNE1, SYNE4, SYNGR1, SYNGR2, SYNPO2, SYT17, SYT4, SYT6, SYTL1, SYTL4, TACC3, TACSTD2, TAFA5, TAGLN2, TAP1, TARBP1, TBC1D2, TBC1D24, TBC1D4, TCEAL1, TCEAL2, TCEAL4, TCEAL7, TCEAL8, TCEAL9, TCERG1L, TCF15, TCF21, TCF4, TCIRG1, TDRD3, TDRP, TEAD3, TEAD4, TECR, TENM4, TENT4B, TENT5A, TERF2IP, TES, TESK2, TFAP2A, TFAP2C, TFPI, TGFB1, TGFBI, TGFBR3, THBD, THBS3, THEM6, THEMIS2, THSD4, THY1, TIMELESS, TIMMDC1, TIMP2, TIPE3, TJP3, TK1, TLCD1, TLE4, TLR1, TM4SF1, TM9SF4, TMA16, TMBIM6, TMC4, TMC5, TMC6, TMED9, TMEM102, TMEM125, TMEM128, TMEM139, TMEM147, TMEM150C, TMEM184B, TMEM185B, TMEM192, TMEM200A, TMEM200B, TMEM205, TMEM254, TMEM255A, TMEM35A, TMEM38A, TMEM38B, TMEM44, TMEM45B, TMEM47, TMEM64, TMEM98, TMPRSS3, TMPRSS4, TMT1B, TNFAIP2, TNFRSF12A, TNFRSF21, TNFSF10, TNFSF13, TNNI3, TNNT1, TOM1L1, TOP2A, TOP6BL, TOPBP1, TOPORS, TOR1AIP1, TP53I3, TPD52, TPI1, TPM4, TPX2, TRAK1, TRHDE, TRIAP1, TRIM11, TRIM17, TRIM22, TRIM23, TRIM29, TRIM47, TRIM59, TRIP13, TRIP6, TRIT1, TROAP, TRPC1, TRPM2, TRPM4, TRPS1, TSHZ3, TSPAN1, TSPAN12, TSPAN14, TSPAN15, TSPAN5, TSPAN8, TSPYL2, TSPYL4, TSTD1, TTC39A, TTC8, TTK, TUBA1B, TUBA1C, TUBB4B, TUBG1, TUSC3, TWIST1, TWIST2, TXLNB, TXNL1, TYK2, TYMP, TYMS, TYROBP, UBALD2, UBE2C, UBE2QL1, UBE2T, UBQLN2, UBQLNL, UBXN8, UCP2, UFSP2, UGT8, UHRF1, ULK3, UPK1B, UQCC3, UQCRC1, UQCRFS1, USP18, USP37, USP47, USP51, USP54, VAMP8, VANGL1, VAT1, VAV1, VCAN, VEGFA, VGLL1, VGLL3, VIM, VIT, VLDLR, VMP1, VNN1, VPS37A, VPS72, VSIG4, VSTM4, VTCN1, VWDE, WARS1, WASF3, WASHC4, WDR47, WFDC2, WFIKKN2, WFS1, WIPF3, WNT2B, WNT4, WNT5A, WNT7A, XDH, XK, XKR4, XPO5, XPR1, XXYLT1, XYLT1, YDJC, YIF1A, YKT6, YPEL4, ZBED11, ZBED2, ZBTB20, ZBTB21, ZBTB42, ZC3H6, ZDBF2, ZDHHC12, ZDHHC23, ZEB2, ZFAND5, ZFP37, ZFPM2, ZGPAT, ZMAT1, ZMYND8, ZNF101, ZNF165, ZNF217, ZNF23, ZNF239, ZNF25, ZNF274, ZNF275, ZNF331, ZNF367, ZNF385B, ZNF415, ZNF423, ZNF467, ZNF512B, ZNF516, ZNF521, ZNF540, ZNF571, ZNF615, ZNF692, ZNF711, ZNF783, ZNRF3, ZRANB1, ZSCAN16, ZSWIM5, ZWINT, ZXDA

Column: aging-13-202524-s003.xlsx-GSE54388-DEG-Genesymbol
Caption: in Volcano plots. The details of significant DEGs from each dataset were displayed in **Supplementary Table 2**
Genes (1539): AADACL2, AASS, ABCA5, ABCA6, ABCA8, ABCB1, ABCB10, ABCE1, ABCF1, ABCG2, ABHD17C, ABI3BP, ACOT8, ACP3, ACTL6A, ADAMTS3, ADCYAP1, ADGRD1, ADGRG1, ADGRL4, ADH1B, ADH1C, ADK, ADPRS, ADRA2A, ADRA2C, AGO2, AGPAT2, AGTR1, AHCY, AHNAK2, AIF1L, AIFM1, AIRIM, AKAP11, AKT1, AKT3, ALAS1, ALDH1A1, ALDH1A3, ALDH3B2, ALG10, ALKAL2, ALKBH2, ALYREF, AMDHD1, AMHR2, ANG, ANKRD29, ANKRD36B, ANKRD65, ANLN, ANO5, ANP32E, ANTXR2, ANXA1, ANXA5, AOX1, AP1M2, APOA1, APOLD1, AQP1, AQP9, ARF1, ARHGAP18, ARHGAP44, ARHGAP6, ARHGEF10, ARHGEF19, ARL4C, ARL5B, ARL6IP1, ARMCX1, ARPC5L, ARRDC4, ARX, AS3MT, ASAP2, ASF1B, ASL, ASPM, ASPSCR1, ASRGL1, ASS1, ASTN1, ATAD2, ATG101, ATL1, ATP10D, ATP5F1B, ATP5MC1, ATP5MC3, ATP5ME, ATP5MJ, ATP5MK, ATP6V0B, ATP6V0E2, ATP6V1B1, ATP8B1, ATRNL1, AURKA, AZIN1, B3GALT2, B4GALT5, BABAM1, BACE2, BACH2, BAG5, BAIAP2L1, BAK1, BAMBI, BARD1, BAZ1A, BBS12, BBS4, BCAP31, BCHE, BCL11A, BCO2, BDH2, BDKRB1, BEND3, BEX1, BICC1, BICD1, BICDL1, BID, BIK, BIRC3, BLACAT1, BMP2, BMP4, BMS1, BNC1, BNC2, BORA, BPGM, BRCC3, BRI3BP, BRIP1, BRIX1, BSPRY, BST1, BST2, BTG3, BUB1B, BYSL, BZW2, C12orf56, C12orf75, C1QBP, C1QTNF7, C1S, C20orf204, C21orf91, C2orf69, C3orf70, C4orf46, C5orf34, C6orf132, C7, C7orf57, C8orf76, C8orf82, C8orf88, CABLES2, CACNA2D1, CACNB2, CACYBP, CADPS2, CALB2, CALCRL, CALD1, CAPG, CAPS, CARNS1, CASP1, CASP4, CAV1, CAV2, CAVIN1, CAVIN2, CAVIN3, CBLN2, CBLN4, CBS, CBX7, CCDC137, CCDC167, CCDC28A, CCDC34, CCDC6, CCDC68, CCDC69, CCDC77, CCDC80, CCL28, CCNA2, CCNB1, CCNB2, CCND1, CCND2, CCNE2, CCT2, CCT5, CCT6A, CCT7, CD24, CD82, CDC20, CDC45, CDC6, CDC7, CDCA3, CDCA5, CDCA7, CDCA8, CDH11, CDH6, CDK1, CDK2AP1, CDKN3, CDON, CDYL, CEBPG, CEBPZ, CELF2, CEMIP2, CENATAC, CENPE, CENPF, CENPH, CENPK, CENPL, CENPM, CENPQ, CENPU, CEP55, CEP72, CEP76, CERK, CFAP20DC, CFAP221, CFAP263, CFD, CFH, CFI, CHAC2, CHCHD10, CHCHD7, CHEK1, CHGB, CHKB, CHMP4C, CHN2, CHODL, CHRDL1, CHSY1, CHTF18, CIRBP, CKAP2L, CKAP5, CKS1B, CKS2, CLDN10, CLDN15, CLDN3, CLDN4, CLDN7, CLEC10A, CLEC2B, CLEC4M, CLIP4, CLK1, CLMN, CLMP, CLSTN2, CMSS1, CMTM6, CMTM7, CMTM8, CMYA5, CNRIP1, CNTN1, CNTN4, COA6, COL16A1, COL21A1, COL23A1, COL4A1, COL4A2, COL8A1, COLEC12, CORO2A, CORO2B, COX5A, COX5B, COX6C, COX7A2, CP, CPE, CPED1, CPQ, CPSF3, CPVL, CRABP2, CRACR2B, CRIM1, CRLS1, CRYM, CSE1L, CSTA, CTCFL, CTHRC1, CTNNAL1, CTPS1, CTPS2, CTSO, CTXN3, CUTA, CWC22, CXCL6, CXCR4, CXXC5, CYBRD1, CYC1, CYP39A1, CYP3A5, CYS1, CYSTM1, DAB2, DAPK1, DARS1, DBF4, DCAF13, DCDC2, DCN, DCXR, DDIAS, DDR2, DDX17, DDX21, DDX25, DDX39A, DEFB1, DEK, DEPDC1, DEPDC1B, DEPTOR, DERL1, DGAT1, DHCR24, DHFR, DHRS11, DHTKD1, DIPK1A, DIRAS3, DISP1, DLAT, DLGAP5, DMD, DNA2, DNAAF2, DNAJB11, DNAJC9, DNMT1, DNTTIP2, DOCK11, DOCK5, DOK6, DONSON, DPH2, DPM1, DPM3, DPP10, DPP3, DPY30, DPYD, DPYS, DPYSL2, DSC3, DSCAML1, DSCC1, DSN1, DSP, DTL, DUS1L, DYNC2I2, DYNLRB2, DYNLT2B, DYRK2, E2F3, E2F5, E2F7, E2F8, EBAG9, ECHDC2, ECI1, ECM2, ECT2, EDNRA, EEF1E1, EFEMP1, EFHC1, EFNA5, EFNB2, EHF, EHHADH, EIF4G1, EIF5B, EIF6, EIPR1, ELF3, ELOVL6, EMB, EMG1, EMP3, ENDOG, EOGT, EPB41L3, EPB42, EPCAM, EPCIP, EPHB6, EPHX4, EPOP, EPS8, ERCC6L, ERO1A, ESF1, ESM1, ESPL1, ESRP1, ETS2, EXOSC4, EXOSC5, EYA2, EZH2, EZR, F11R, F13A1, FABP4, FAIM, FAM107A, FAM117B, FAM133A, FAM13C, FAM171A1, FAM174B, FAM221A, FAM32A, FANCI, FARSA, FAS, FAT4, FBLN2, FBN1, FBXL7, FBXO34, FBXO45, FBXO6, FCGR3B, FCN1, FDPS, FDXR, FEN1, FGF1, FGF13, FGF18, FGF9, FIBP, FILIP1L, FJX1, FKBPL, FLAD1, FLNC, FLRT3, FNBP1L, FOLR1, FOXL2, FOXM1, FOXQ1, FRAT2, FRMD6, FRY, FXYD3, FYB2, FZD10, FZD2, FZD5, GABRG1, GADL1, GALNT3, GALNT6, GALNT9, GAPDH, GAS1, GAS2L3, GASK1B, GATA5, GATA6, GCLM, GCNT1, GEN1, GFPT1, GFPT2, GFUS, GGCT, GGH, GGT6, GHR, GIMAP2, GINS1, GIPC2, GJB1, GLDC, GLDN, GLIPR1, GLO1, GLRX2, GLT8D2, GMNN, GNAI1, GNG11, GNL2, GNPNAT1, GOLPH3, GOLT1B, GORASP2, GOT1, GPD2, GPI, GPM6A, GPM6B, GPR137B, GPR137C, GPR158, GPR160, GPR19, GPR39, GPRASP1, GPSM2, GPT2, GPX1, GPX7, GRAMD2A, GRHL1, GRHL2, GRPEL1, GRTP1, GSAP, GSDMD, GSDME, GSTA4, GSTM3, GSTM5, GSTP1, GTF2IRD1, GTPBP4, GUCY1A1, GUCY1B1, GYPC, H1-2, H2AC25, H2AC6, H2AC8, H2AZ1, H2BC12, H2BC12L, H2BC21, H2BC5, HAS1, HAT1, HAUS3, HAUS8, HBB, HBD, HDGF, HEG1, HENMT1, HES6, HEY2, HHIP, HIF1A, HILPDA, HJURP, HK1, HK2, HLF, HLTF, HMCN1, HMGA1, HMGB1, HMGB3, HMMR, HMOX1, HNRNPAB, HOMER2, HOXA1, HOXA5, HOXB7, HOXC6, HPDL, HPSE, HSD11B1, HSD17B2, HSD17B6, HSP90AA1, HSPA2, HSPA4, HSPB3, HSPE1, HTRA1, HYOU1, ICAM3, ID1, ID2, ID3, IDH2, IER2, IFFO1, IFI16, IFI27, IFT70A, IGFBP4, IGFBP6, IGSF11, IL18, IL1RAP, IL4I1, ILDR2, ILF2, IMP4, INAVA, INHBB, INMT, INPPL1, INTS13, INTS6L, INTU, IPO4, IRAK3, IRF6, IRX5, ISG15, ITGB8, ITLN1, ITM2A, JADE3, JAG2, JAM2, JPT1, JTB, JUN, JUP, KAT2B, KBTBD11, KCNA4, KCNB1, KCNJ2, KCNJ8, KCNK6, KCNS3, KCNT2, KCTD1, KDF1, KDR, KEAP1, KIF11, KIF14, KIF15, KIF18A, KIF18B, KIF20A, KIF20B, KIF23, KIF2A, KIF2C, KIF4A, KLF2, KLF4, KLF5, KLHDC1, KLHDC8A, KLHDC9, KLHL13, KLHL14, KLHL24, KLK6, KLK7, KLK8, KNSTRN, KNTC1, KPNA2, KRT23, KRT8, KRTCAP3, L3MBTL3, LACTB2, LAGE3, LAMA2, LAMA4, LAMC1, LAMP3, LAPTM4B, LBR, LCLAT1, LCN2, LEMD1, LGALS2, LGALS8, LGR6, LHX2, LHX9, LINGO1, LIPA, LIPG, LIX1L, LMNB1, LMNB2, LOC100129098, LOC728392, LONRF2, LPAR3, LPCAT1, LRFN5, LRIF1, LRP2, LRP8, LRRC8B, LRRC8D, LRRC8E, LRRN4, LRRN4CL, LSG1, LSM2, LSM4, LSM5, LTBP1, LURAP1L, LXN, LY96, LYAR, LYPD1, LYPD6B, LYPLA1, LYVE1, LZTS3, MACIR, MAD2L1, MAF, MAF1, MAGEF1, MAL, MAL2, MAMDC2, MAMDC4, MAN1A1, MAN1C1, MANEAL, MANSC1, MAOA, MAP3K8, MAP7D2, MARCO, MARVELD2, MASTL, MATR3, MBNL3, MCAM, MCC, MCCC1, MCM10, MCM2, MCM3, MCM4, MCM5, MCM6, MCM7, MCOLN3, MCTP2, MCUR1, ME1, MEA1, MECOM, MEDAG, MEF2C, MEGF6, MEIS2, MELK, MEOX1, MEOX2, METRNL, METTL21A, METTL25, MFHAS1, MGARP, MGME1, MGP, MGST2, MICALL1, MICU3, MIS18A, MIX23, MKI67, MLF2, MMP28, MMP7, MND1, MNDA, MNS1, MOB1A, MOGS, MORC4, MPDZ, MPLKIP, MPZL2, MREG, MRGBP, MRGPRF, MRPL1, MRPL13, MRPL14, MRPL15, MRPL3, MRPL36, MRPL51, MRPS16, MRPS17, MRPS18A, MRPS35, MRPS6, MSH2, MST1, MT1F, MTCH1, MTCH2, MTERF3, MTF2, MTFR2, MTHFD2, MTIF2, MTUS1, MTX2, MUC1, MUC16, MUC20, MYB, MYBL2, MYCL, MYO6, MYZAP, N4BP2L2, NAA38, NAA50, NALF1, NAP1L2, NAP1L3, NAP1L5, NBEA, NCAPD2, NCAPG, NCAPG2, NCAPH, NCBP2, NCBP2AS2, NCEH1, NDC1, NDC80, NDN, NDNF, NDUFA12, NDUFA13, NDUFA9, NDUFAB1, NDUFB11, NDUFB9, NDUFS6, NDUFV2, NECTIN3, NEFH, NEIL3, NEK2, NEK5, NELFCD, NELL2, NET1, NETO2, NEU1, NEURL1B, NFE2L3, NFKBIZ, NHP2, NKX3-1, NLGN4X, NME1, NMI, NMU, NOP58, NOTCH3, NOX4, NPHS2, NPM3, NPTX1, NPY, NPY1R, NR0B1, NR2F1, NR3C2, NRARP, NRAS, NRK, NRTN, NRXN3, NSUN2, NT5E, NTHL1, NTNG1, NUDT11, NUDT15, NUDT19, NUF2, NUMB, NUP155, NUSAP1, NXN, NXT1, OCIAD2, OGN, OIP5, OLFML1, OLFML3, OMD, ORC4, ORC6, OSR1, OTUD6B, OVOL2, OXLD1, OXR1, OXTR, P2RX7, PABPC3, PABPC4L, PABPC5, PACSIN3, PAICS, PAIP1, PAK1IP1, PAK6, PALM3, PANK1, PAPLN, PAPSS2, PARM1, PARP1, PARPBP, PAX8, PBK, PBX3, PCBD1, PCCB, PCDH17, PCDH7, PCDH9, PCDHB16, PCED1B, PCLAF, PCNA, PCOLCE2, PCSK5, PDCD10, PDE10A, PDE7B, PDE8B, PDE9A, PDGFC, PDGFD, PDGFRA, PDIA4, PDIA6, PDP1, PDPN, PDRG1, PDZD2, PEA15, PEBP1, PEG3, PEX13, PEX5L, PFDN2, PFKP, PFN1, PGP, PGR, PHACTR2, PHACTR3, PHLPP2, PIGU, PIGW, PIK3R3, PIMREG, PIP5K1B, PITPNC1, PKD2, PKHD1L1, PKN1, PLA2G2A, PLAG1, PLCB4, PLCE1, PLCL2, PLCXD3, PLEKHF2, PLEKHH2, PLPP1, PLS1, PLSCR4, PNISR, PNP, PNPT1, POC1A, PODN, POLD1, POLD2, POLE2, POLI, POLR1C, POLR2D, POLR2H, POLR2K, PON3, POP7, POR, POU2F3, PPA1, PPAT, PPBP, PPID, PPIF, PPM1E, PPM1G, PPM1K, PPP1CB, PPP1R14B, PPP1R14C, PPP1R16A, PPP1R35, PPP4C, PRAME, PRC1, PRCC, PRDM5, PRDX6, PRELID1, PRELID3B, PRG4, PRICKLE2, PRIM2, PRIMA1, PRKAR2B, PRKCD, PRKCI, PRKX, PROCR, PROS1, PRR11, PRR15, PRR9, PRRX1, PRSS2, PRSS21, PRSS35, PRSS8, PRXL2B, PSAT1, PSD3, PSENEN, PSMA4, PSMB5, PSMD14, PSMD2, PSMG3, PSRC1, PTDSS1, PTGDR, PTGER2, PTGER3, PTGIS, PTH2R, PTPN13, PTPRH, PTPRZ1, PTS, PTTG1, PTX3, PUF60, PUS1, PUS7, PWWP3B, PXDN, PYCR3, QPRT, RAB10, RAB11FIP3, RAB25, RAB31, RAB33A, RAB38, RAB39B, RAB7B, RABGEF1, RACGAP1, RAD21, RAD51AP1, RAD54B, RAD54L, RADX, RALA, RALY, RARRES1, RARRES2, RASGEF1A, RASSF10, RASSF3, RB1CC1, RBBP8, RBM38, RBM6, RBMS3, RBPMS2, RCAN3, RCC2, RCN1, RCN2, RECQL4, REEP1, RERG, RFC2, RFC4, RFXANK, RGL1, RGS1, RGS18, RGS22, RGS4, RHBDF2, RHNO1, RHOBTB1, RIOK1, RIPOR2, RMI1, RMI2, RNASE4, RNASEH2A, RNASEL, RND3, RNF128, RNF139, ROMO1, ROR1, RPAP3, RPIA, RPL36A, RPL39L, RPL8, RPN2, RPP40, RPRM, RRM2, RRP9, RTKN, RTN1, RUBCNL, RUFY3, RUNDC3B, RUNX1T1, RUVBL1, RYR1, RYR2, S100A10, S100A13, S100A14, S100A2, SAC3D1, SACK1D, SAPCD2, SASS6, SAT2, SATB1, SBK1, SBSPON, SCG5, SCGB1D2, SCGB2A1, SCN3B, SCN7A, SCRIB, SDC1, SDC2, SDHA, SDHAF3, SEC24C, SEH1L, SEL1L2, SELENOI, SELL, SEMA3C, SEMA5A, SEPHS1, SEPHS2, SERPINB9, SERPING1, SERTM1, SESN1, SFMBT1, SFN, SFRP1, SFTPD, SGCG, SGK1, SHC2, SHCBP1, SHISA3, SHMT2, SIGLEC11, SIGLEC16, SINHCAF, SIX4, SKA2, SKA3, SKAP1, SLBP, SLC16A1, SLC16A4, SLC25A10, SLC25A11, SLC25A27, SLC25A32, SLC25A33, SLC25A38, SLC25A5, SLC2A1, SLC30A4, SLC31A2, SLC33A2, SLC34A2, SLC35A3, SLC35F2, SLC39A11, SLC39A4, SLC39A7, SLC41A2, SLC44A2, SLC46A3, SLC4A11, SLC4A4, SLC50A1, SLC52A2, SLC5A3, SLC5A6, SLC75A1, SLC7A5, SLFN11, SLFN13, SLIRP, SLIT2, SMAD9, SMARCC1, SMARCD2, SMC2, SMC4, SMC6, SMIM22, SMKR1, SMOC2, SMPD3, SMTNL2, SNAI2, SNCA, SNCAIP, SNRPB, SNRPD1, SNRPF, SNRPG, SORD, SORL1, SORT1, SOX17, SOX9, SPAG1, SPAG5, SPARCL1, SPAST, SPATA17, SPATA7, SPATC1L, SPC25, SPDL1, SPIN4, SPINT2, SPOCK1, SPON1, SPP1, SPRR2B, SPRYD4, SPSB2, SRD5A1, SRD5A3, SRGAP2, SRP19, SRPK1, SS18L1, SSB, SST, ST14, ST3GAL5, ST6GALNAC1, ST6GALNAC2, STAR, STARD7, STAU1, STC2, STIL, STIM2, STK26, STK31, STK32B, STK38L, STON2, STRADB, SULF2, SYNC, SYNCRIP, SYNDIG1, SYNE4, SYNM, SYNPO2, SYT1, SYT11, SYT4, SYTL1, TACC1, TACC3, TATDN1, TBC1D31, TBC1D4, TBCC, TBCCD1, TCEAL2, TCEAL3, TCEAL7, TCERG1L, TCF21, TCIM, TDG, TDRD10, TDRD6, TENT2, TES, TFPI, TGFB1I1, THBD, THEM6, TIGAR, TIGD1, TIMD4, TIMELESS, TIMM29, TIMM8B, TIMP1, TIPE1, TJP3, TK1, TLCD1, TLCD2, TLE2, TM7SF2, TMA7, TMC4, TMEM125, TMEM139, TMEM147, TMEM150C, TMEM176B, TMEM200A, TMEM200B, TMEM220, TMEM255A, TMEM37, TMEM38A, TMEM45B, TMEM65, TMEM68, TMEM69, TMEM98, TMPRSS3, TMPRSS4, TMT1B, TMTC1, TNFRSF12A, TNFSF13B, TNNI3, TNNT1, TOMM5, TOP1, TOP2A, TOPBP1, TPBG, TPD52, TPD52L2, TPI1, TPM4, TPP1, TPRKB, TPX2, TRA2A, TRAPPC10, TRAPPC3, TRIAP1, TRIM24, TRIM28, TRIM59, TRIM6, TRIM68, TRIP13, TRMT10C, TRMT61B, TRPC1, TSC1, TSHZ3, TSPAN12, TSPAN15, TSPAN4, TSPAN5, TSPAN8, TTC32, TTI1, TTK, TUBA1B, TUBA1C, TUBA4A, TUBB, TUBB3, TUBB4B, TUBG1, TVP23A, TXNIP, TYMS, TYW2, UBE2C, UBE2E1, UBE2S, UBE2T, UBE2V2, UBR5, UCP2, UFSP2, UGP2, UGT2B28, UGT8, UHRF1, UNG, UPK3B, UQCC3, UQCC6, UQCRQ, USP1, USP18, VANGL1, VDAC2, VGLL3, VIM, VLDLR, VNN2, VOPP1, VPS37B, VRK1, VSIG10, VSIR, VTCN1, WASF3, WDHD1, WDR17, WDR43, WDR45B, WDR72, WFDC2, WNT2B, WNT4, WNT5A, WNT7A, WSB1, XK, XPOT, XPR1, YARS2, YEATS4, YES1, YPEL2, YPEL4, YRDC, YWHAQ, YWHAZ, ZBTB10, ZBTB16, ZBTB20, ZBTB42, ZCCHC24, ZDHHC23, ZFPM2, ZGPAT, ZHX1-C8orf76, ZMAT1, ZMYM1, ZMYND19, ZNF165, ZNF211, ZNF217, ZNF22, ZNF267, ZNF280C, ZNF367, ZNF385B, ZNF468, ZNF485, ZNF492, ZNF512B, ZNF516, ZNF593, ZNF623, ZNF639, ZNF641, ZNF644, ZNF738, ZSCAN16, ZSWIM5, ZWILCH, ZWINT
